Paper: PMC5012159
Gene lists read by software from the paper's tables and supplementary files (Rummagene). Names were converted to human gene symbols, whatever the organism studied; row order is not kept.

Column: fnmol-09-00078.nxml--Gene_s
Caption: focus will be to evaluate this model system for early-onset genetic neurological disorders (Table **1**)  Utility of induced pluripotent stem cells (iPSC) in childhood-onset neurodevelopmental and neurological disordersMEPC2CDKL5FMR1ERCC6 CDK5RAP2UBE3ACACNA1CChromosome 22q13 deletionSCN1ASTXBP1SPG11 ATL1 SPASTATMFXNHTTHPRTNPC1TPP1 CLN3GBA1ARSAABCD1SMN1
Genes (14): ABCD1, ARSA, ATM, CACNA1C, FMR1, FXN, GBA1, HPRT1, HTT, NPC1, SCN1A, SMN1, STXBP1, UBE3A
